Paper: PMC5240371
Source: Rummagene, which extracts columns of genes from supplementary tables. Genes are given as human symbols even where the study used another organism, and not in the table's order.

Column: 12969_2016_Article_130.nxml--GENE
Caption: lymphohistiocytosis (sHLH), as a sHLH occurring in the context of a rheumatic disease (Table **1**)  Classification of primary (genetic) and secondary (reactive) HLH [46–48]UnknownPRF1UNC13DSTX11STXBP2LYSTRAB27ASH2DIA/BIRC4
Genes (6): STX11, UNC13D, PRF1, LYST, STXBP2, RAB27A
